Paper: PMC3199781
Source: Rummagene, which extracts columns of genes from supplementary tables. Genes are given as human symbols even where the study used another organism, and not in the table's order.

Column: 1471-2164-12-378-S1.XLS-affy_ids-group1; 1471-2164-12-378-S1.XLS-expression_data-HGNC_symbol
Caption: this, we combined linker-mediated PCR (LM-PCR) of proviral-genomic junctions with massive parallel DNA pyrosequencing [3**1**]  Additional file 1List of mapped integrants and integrant gene groups  Click here for file
Genes (59): AFAP1, AGPS, ANTXR1, ANXA2, ATAD2B, B4GALT1, CAMSAP1, CANX, CCNT1, CCT3, CD55, CTPS1, CYB5B, DARS1, DGKB, EDIL3, EIF2S3, EIF4B, EWSR1, FLNA, FLNB, FRS2, HNRNPC, ITPR1, KCTD3, KIFAP3, KIFC3, KPNB1, KRT8, KYNU, LAMA5, LARP1, LDHB, LMNA, MTMR2, NIPBL, NUP188, PARD3, PDE3A, PGK1, PKM, PPP1R9A, RASA1, RBM39, RBMS3, RRP1B, SLC3A2, SMAD2, SNRNP70, SPEN, SUPT3H, SYMPK, TFRC, TPM4, TUBA1C, UBE2G1, VCL, ZBTB20, ZNF207

Column: 1471-2164-12-378-S1.XLS-affy_ids-group2; 1471-2164-12-378-S1.XLS-expression_data-HGNC_symbol_1
Genes (64): ACACA, ACTN4, ATP2A2, AUTS2, BASP1, BICRA, BOP1, CAMSAP2, CAPRIN1, CBFB, CHD1, CHM, CSTPP1, DEK, DENND4A, DNAJC1, ERC1, FANCA, FOXK2, FXR2, GK, GNB1, HERC4, HNRNPD, ILF3, KAT2B, KDM2A, KHDRBS1, LITAF, LRPPRC, LSM12, LUC7L3, MANBA, NSD1, PARN, PCDH7, PLOD2, POU2F1, PRKDC, PRPF8, PSMD12, RFX3, RHOA, RNF24, RNLS, SAFB, SEMA3C, SERBP1, SFMBT1, ST13, TARS1, TBC1D22A, TDRD3, TFB1M, TKT, TOP2A, TPR, TRAF2, UBE2L3, USP13, WARS2, WDR82, XRCC6, YWHAE

Column: 1471-2164-12-378-S1.XLS-affy_ids-group3; 1471-2164-12-378-S1.XLS-expression_data-HGNC_symbol_2
Genes (61): ASPM, BMP5, CASK, CDC73, CDH2, CEP83, CEP97, CLINT1, COL4A5, CPSF6, CSRP1, DAZAP1, DCAF6, DIDO1, DROSHA, EIF3B, ENAH, EPHA2, FNBP4, GNA12, GOLPH3, GSK3B, GULP1, HNRNPR, HNRNPUL1, ICE1, ILKAP, LARP4, LDLR, LMNB1, MRTFA, MTMR3, MYO10, NFAT5, NFIC, OXCT1, PACS1, PCBP2, PDE4D, PELP1, PLEC, PLEKHA1, PPFIA1, PSMD14, PTPN13, RBM6, RHEB, SH3GLB1, SPECC1L, STAU2, STXBP1, SYNCRIP, TFPI, THRB, TRIO, UBA2, UVRAG, VPS13B, XPO1, YWHAQ, ZBTB7A
